Paper: PMC4490601
Gene lists read by software from the paper's tables and supplementary files (Rummagene). Names were converted to human gene symbols, whatever the organism studied; row order is not kept.

Column: 12860_2015_Article_65.pdf-5-Protein
Genes (5): HCN1, HCN4, GAPDH, HCN2, HCN3
